Source: Rummagene, which extracts columns of genes from supplementary tables. Genes are given as human symbols even where the study used another organism, and not in the table's order.

Genes (1066): OCA2, SLC35F2, ENTREP3, RHBDL1, PHLDA3, DEF6, TRIM68, DYRK1B, PTEN, GSDMD, MNMIP1, FAM219B, PCTP, TIRAP, IFTAP, PRKACB, TM7SF2, HSP90B1, ZNF682, ZNF625, COL2A1, SNX10, VCAN, BMPER, EID1, UBE2T, MANF, ZKSCAN8, GTF2H2C, SHLD1, CCNA1, ERO1B, RNASE4, ENKUR, STPG2, SYNPO2, MRFAP1L1, ZFP69, DERL3, NSD3, ZNF699, PABPC1L, OSCP1, ZNF599, SMIM8, AP3M2, AGBL3, CROT, GRK3, EGR3, C16orf86, AKAP5, YPEL2, HDAC11, SLFN5, STARD6, CELF6, ZNF239, MET, ABTB3, GOPC, APBB1, POPDC3, ZNF485, CABYR, HOXC8, PTGER4, DYNLT4, MYO5A, HPCAL4, TRANK1, LTBP2, CMYA5, RTN1, C2orf81, COL16A1, MAPRE2, MICA, EHD3, PTPRE, TMEM223, CCDC146, ADAM22, ALK, MED14, ZNF284, TRPC3, SPECC1, RNF5, PPIE, CDKL2, FANCF, SLC2A12, ALKAL2, ZNF555, CDIN1, MMACHC, LRGUK, SUSD3, SLC9B1, GPR180, ANKRD35, POLE4, NAXD, TTPA, UCK2, H2AC13, CDHR1, PRRX1, CHST1, DEGS2, NXPH3, ZNF594, ADA, IHH, CCDC13, ITGA6, STEAP4, GGT7, SP5, EFR3B, PRKAA2, DRC5, TET3, HSD17B8, FSIP1, DIPK2A, TUBG2, IL12A, FLNC, ZIK1, DYNLRB2, TXNIP, MSRB3, BBS1, RBP7, ZNF234, ISYNA1, GOLIM4, CYFIP2, ZMYND8, NLGN1, BCO2, STARD3, C9, ZNF134, DCLK2, CALM2, ZFP28, CTNND2, MSRA, CEP20, HS3ST3B1, H2AC12, SYT2, ACP7, NSMAF, PLCD1, MYO5C, UQCRH, PPARG, WDR83, PUS3, GNAL, CCDC122, EMC10, TMEM42, ZNF879, KCNK15, KLC2, AMIGO1, GNB4, SEMA3B, MSH5, FAM120B, TRIM4, IVD, CA8, MYADM, FAM110B, PLEKHA7, ARB2A, SLC35G1, ILF2, PRRT3, ZNF117, NEU1, ENPP5, NEK11, C3orf70, SBF2, NPM3, ZNF160, ZNF264, ECI2, CAB39L, KIF5C, PRTG, B3GALNT1, GALR1, ZNF93, FBXO36, NICOL1, HTR2B, SHISA6, CELSR3, NXPE3, H4C1, FRMD4B, MAST4, NSMCE1, EFCAB6, CATSPERZ, ZFPM2, VSIG10, IGFBP5, EIF1AX, SPATA18, PEX6, ZNF503, PM20D2, RRAGD, LUZP2, ZFP36L2, THBS4, KLF13, ZNF562, MAPRE3, PGBD1, MRPL11, PC, CCNG1, IGFBP2, SLC25A27, ENKD1, IRAK1BP1, TRAM1L1, ZNF266, TAPBPL, ZNF32, GLB1L2, ZNF37A, TXNRD2, ACADS, ZNF816, C1orf74, NNT, WNT10A, SRRM3, LGALS1, PRKAR2B, CCDC62, FAM86B2, CAMK2D, HEXA, ZNF442, PLPP3, HTATIP2, ENOX1, MSX2, CITED4, MPHOSPH8, RALGPS2, HOXB5, RAB32, SEMA6A, ZNF91, ZNF438, THRB, TMEM231, FADS6, WSCD2, KLHDC8B, RIT1, MORN3, KLHDC9, GFRA1, KCNJ10, TEKT3, BAK1, ADAMTS17, GPX1, SOWAHA, KHDRBS3, DLL1, CDIP1, FRY, PCOLCE2, SLC16A6, CCDC163, FAM221A, INSM1, NPHP4, NEUROG3, ARNT2, TCIRG1, CCS, TSPAN32, CHFR, HPS3, EGR4, H3C7, LRRC41, PIK3AP1, EPM2AIP1, ZNF26, ETFB, CBX8, ADSS1, ALDH1L2, ZNF544, EIF4EBP1, ZNF649, CLDN3, HSPA1L, PTPN13, MRPS33, PHOX2B, MTX3, ALX4, CHCHD5, CLDN11, ZNF551, TTLL6, BRCA1, HYI, EPB41L4A, CPED1, AXL, PEBP1, KCNK4, FBXL7, SNAP25, MGMT, H2BC9, CFAP100, FSTL4, NT5C3B, POSTN, MFNG, EREG, VWA5B2, ZNF177, PLLP, ALCAM, TUBA8, RPP30, NAAA, DENND2D, PNPLA6, UNC119, PMS2, TCFL5, EPHA7, NELFA, P2RX7, MCOLN3, ZNF655, TFAP2A, ERCC6L2, MB21D2, SCN9A, STK16, GPRIN3, TENT5A, ZNF467, GARIN5A, IMPACT, ZFP41, ISM1, ANKRD31, TP73, IRF7, MYCN, CALCR, FHIT, EMILIN2, BACH2, DUSP4, RND1, ZNF69, DNAAF9, IL15, FAM135A, FAM174A, GSTM4, RASA3, ATP2A3, CALHM2, THNSL1, SMO, SCO2, ADAMTS15, RAD21L1, SHISA8, TSPAN33, SLC7A8, DHX58, OPRK1, NHLRC1, SLC2A6, P4HTM, SCGB2B2, MYO7A, CACNB4, SETDB2, SLC16A11, SDK2, C1orf56, HTR1E, TMEM169, RNF32, NUDT16, DCP1B, NIBAN1, ZNF222, ZNF14, KCNQ4, HERPUD2, MAN2B1, EMX1, PAOX, SAMD5, ATXN7L3B, KCND3, NALF1, GPR137B, MORN4, CYB5A, GPC6, DNAJC4, DPYD, LCMT2, BCL11A, MARCKS, SGCB, KCNG3, CRPPA, AKR1D1, STK32B, CYP2J2, IRAK2, SCARA3, AK5, GFOD1, DNAAF3, PCDH7, CBR4, PLPPR4, ADRB2, PLA2R1, HAP1, NETO2, PLEKHH2, COL11A2, PSMB9, MARK1, ZNF552, SPIRE1, AKR1B1, KLHL3, CYP46A1, RAP2B, ARHGAP44, ST3GAL4, ARL4D, IFT57, ARL4A, LRAT, ZNF512, HES4, PLEKHH1, SFRP2, SPTSSB, TMEM74, ZNF829, EVC, NRSN2, TRERF1, LHFPL5, NEIL3, H2BC15, UST, CA4, LACC1, BBS10, KBTBD7, NEK9, KCNK6, TET1, NTPCR, RRP7A, PHF21B, AMPH, H2AC17, DTX3, JMJD8, TRIB2, DDN, GPR135, RXFP3, PLEKHF1, THEM4, KDM5C, LIN7A, UBB, DDX60, KIF26B, FRAS1, ASCL2, ALPL, POFUT4, CUX2, ELMO1, BMP3, FGF22, SEMA3D, KIAA1586, PDLIM4, ZNF808, SMIM1, PRDM2, CACNA1H, SCD5, MYBL2, TEX30, DLX2, LRFN2, COMT, FLOT1, TLE4, ST6GAL1, P4HA3, TFCP2, DUSP23, NRG2, ZNF8, ITPKB, GOLPH3L, KCTD17, SPA17, NOG, PLCL1, TRIM38, ZNF419, GALNT3, SMPD3, BMPR2, STK33, H1-3, SERPINB1, CHN1, RGL3, PLCXD2, FER, AS3MT, YPEL1, EBF1, CRACDL, CTSC, FCHSD1, ESYT3, ZNF513, TOX2, TPBG, ASTN1, GPR176, TMEM170B, EIF4EBP3, CDCA7, ZNF547, DCBLD2, TAGLN3, CPQ, NUDT7, SOD2, NTN1, ZNF615, DENND5B, LYSMD2, NUDT19, DDX3X, EFHC1, MYOCD, RASSF10, LRP2, PCCA, THSD7A, CDC42SE1, ZNF568, ZNF529, TCEA3, CSTF2T, C6orf141, RNASEH2C, DEPDC1, ARHGEF28, STX8, ZHX2, GNAO1, PAIP2B, CACNA1G, SPAG1, ACSL6, RNF182, SLCO3A1, CR2, CXCR4, MANBAL, RSPH4A, TESC, FAR1, HOXA11, DARS1, TTC23L, UBXN10, CNIH2, METRN, PLCXD3, RHOU, RHEB, ELOVL6, TRIM36, EPB41L2, CH25H, EHHADH, PPP1R3G, REEP2, VPS39, GCFC2, DMRT1, WHR1, H2BC12, NMBR, FZD8, LLPH, FOXJ1, AIFM2, PSTPIP2, KLF14, ADRA2A, TSHR, ZNF461, CAND2, AIMP2, PPP1R14C, ZNF773, TUBA1C, OLFM3, GABRG3, PEG10, VMO1, ZNF33B, JHY, TLL2, ANG, H2AC15, RGS2, ZNF302, EVC2, SLC46A3, MMP17, LRRC17, LYPLAL1, SEMA4G, POGLUT2, TMEM163, SPATA4, ATP6V0E2, NT5E, MAP3K13, PSMG2, CACNA1D, KCNK13, SYK, RBM23, NPR1, CCNJ, H2BC13, PTPRG, PNPLA4, NNAT, MSANTD4, LCA5, GLI2, EDEM2, IGFBP3, ZC2HC1A, ROPN1L, TXLNG, H3C12, HELT, SGPP2, POM121L2, NME5, OAF, DNMT3A, GAS2, CYB5D1, DENND2C, CLGN, EDRF1, SEMA5A, CCDC34, OLIG1, PUS7L, FBRSL1, ACOT11, TMEM232, TMCO1, AHNAK2, TNIK, CCDC15, VANGL2, ASIC4, TGFA, GLB1L, LMCD1, RAET1L, ZNF844, LGR5, RNF26, RAD51AP2, LAMP5, TIMP3, NEUROG1, B4GALNT1, TTLL9, FZD10, OLFML2B, COL7A1, MANSC1, PPT2, TNFSF12, GET4, ETV1, FOXP2, HS3ST5, COXFA4L3, RIBC1, GET3, CHMP2A, SPEF2, ZFP69B, TMEM26, SLC25A30, LRRC34, NXPH1, MAP2K6, ANO9, TOX, TMOD2, ZNF345, KLHL35, ZNF585A, ASPM, PSAT1, ZNF793, TUBGCP5, CCDC87, MAF, ZNF287, SLC16A7, ASXL3, CNTNAP1, VWA3B, FGF18, AHCY, PCNX2, RAB39A, RPRML, MAPDA, ABCB6, SIPA1, ME3, NQO1, ULBP2, MAL, RGS16, RAI14, SLIT3, ELN, ZNF713, TMEM87A, MPPED2, SYCE2, ELL2, SLC4A4, GNPDA2, RIMKLA, TMBIM1, MACROH2A2, ZNF256, NFKBIZ, CCBE1, WDR35, MFSD1, ZSCAN20, SLC16A10, BEND5, CAPN14, FAM78B, MSX1, CGAS, ADAM8, NANP, UNC5C, MSMP, FAM131A, FBXO38, SLCO4A1, CACNA2D3, NMUR1, ENTREP2, BACE2, DUSP15, AMDHD1, STK36, MOB1B, ZNF707, CTBS, CDH2, RGCC, ATP5MF, KCND2, RPS4X, DPYSL3, TPK1, H3C10, TTC12, TUBA1A, GALNT11, WFDC1, BTBD19, RIMS1, HOXC10, PACSIN1, RAB6B, TGFB2, HECTD2, SHISA4, AGPAT1, HOXA5, DTX3L, ADAMTS8, KDM6A, RAB1B, ADAMTS3, MLH1, DNAH9, N4BP2L1, ARL9, RHOD, GNG11, TMEM97, ZNF559, AUTS2, PNPO, DDX25, GAREM2, PYGL, SLC35D3, FAM185A, ITGA7, ZNF561, GJA3, RANGRF, CFAP276, ARMC3, FREM2, TMEM106A, INSM2, CIMIP2C, FAM171B, CRABP2, GSTO2, LRRC7, TMEM196, EDC3, SLC6A20, LOX, UNC5B, ZNF785, PTGR2, HSPA1A, BAG2, THEM6, CYBA, MMP28, PFDN6, SLC8A3, ZNF605, ZNF35, LONRF2, BMP8B, HACL2, AASS, ALOX5, PIK3IP1, PTCD1, COL5A1, ATP6V1C2, EXOSC6, S100A6, ZNF304, SPAG7, ENPP1, ANKH, TMEM254, CMBL, PLSCR1, CCND2, WLS, MCAM, FOXF1, SPATA6L, ZNF488, THEMIS2, CCDC167, FZD6, GAMT, CACNB1, MAT2B, SH2D5, PFN4, CADPS2, ZNF347, ZNF527, SEMA3E, B3GNT9, TRIP6, GABPB2, LMO4, ZNF223, ANKDD1A, BMP8A, ABHD1, ZNF350, NMU, CLIC1, CCSER1, PDE7B, ATL3, MMRN2, MYLIP, B4GALNT2, NRXN2, RCCD1, ZNF440, KCNJ5, NEURL3, FBXO44, SLC22A15, RFXAP, H4C16, AGBL2, AK4, ACSS3, ZSCAN16, IRAK4, CRYBA2, TRIL, WDR54, H2AC25, KLHL10, ZNF141, RBP5, WDR90, RBM11, PARP11, SLC43A1, IFT27, TPST1, SETBP1, PIK3R5, ZBED8L, C3orf80, NCOA2, KCTD12, SH3GL3, HES7, GGH, AMIGO2, SPAG5, ELAPOR1, ARHGEF10, TBR1, RBMS1, ZNF543, ELOVL2, MNS1, CXCL14, SEMA6C, SNAI1, KCNMB4, APOLD1, NAT14, DUOX2, ADPRH, KIF2A, CFAP300, CLSTN3, ERBIN, CYP2U1, TMX4, DUOXA2, SYT5, TAMALIN, BTN2A1, EPHA3, JAM2, ZDHHC4, VENTX, PARP9, WASHC3, CYP1A1, RRM1, CCDC38, ADCY1, STARD3NL, DCUN1D4, ATAT1, CDCA7L, H4C8, PDGFRA, GCHFR, KIF7, HSPA4, ZNF175, BTBD17, DAPK1, STX11, ZNF423, TNFRSF10D, DUSP5, CYP26A1, UQCC1, H3C8, VIM, NR1H2, PCED1B, SLC37A2, UBE2C, PLEKHG6, VSTM5, SPAG8, LBX1, NRAS, BRINP2, TTC14, CRELD1, BLOC1S1, FLRT3, HES5, SERPINE1, SFTPC, OSBPL1A, WDR76, MAPK10, SPMIP4, ETFA, LGI3, ART5, PTGS2, SGCE, RAP1GAP
Column: NIHMS69189-supplement-supp_tables.xlsx-Supplementary_table_5-gene
Caption: versus only 18 exhibiting an increase, thereby confirming the global 5hmC loss (Figure 2a; **Supplementary table 1**)

Genes (28): DNMT3B, ARID1A, DNMT3A, BRAF, VHL, SDHA, ERBB4, TP53, TET2, ATRX, TSHZ3, MTOR, TET3, FBXW7, KRAS, APC, NFE2L2, DNMT1, LRRK2, NOTCH1, ATM, SETD2, FH, KMT2C, IDH1, NAV3, TET1, PIK3CA
Column: NIHMS69189-supplement-supp_tables.xlsx-Supplementary_table_6-COMBINED
Caption: versus only 18 exhibiting an increase, thereby confirming the global 5hmC loss (Figure 2a; **Supplementary table 1**)

Genes (1675): ACP1, PTGES3L, WNK4, CELF6, CHAC1, REEP2, THSD1, SORT1, TMEM158, COPG2, TPST1, ZNF10, ZBTB18, NPAS2, CCHCR1, DUSP15, MVK, PCSK9, NCR3LG1, GLIPR1L2, PDE7B, MYADM, TMEM223, ZSCAN2, ST8SIA4, COMMD4, SLC39A1, PDE10A, FOXP2, TAF6L, NPNT, ZNF396, ZP3, RNF185, ABHD15, HOXC10, THEM6, FZD8, LHX9, CORIN, UBE3A, TASOR2, OPA3, EID1, PFKFB3, GET3, DUSP4, CATSPERZ, CCNDBP1, SCN4B, JAM2, MYL3, INTS3, SLC16A13, SPAG1, HTRA1, KCTD12, ZFP69B, ZNF516, H2AC25, PC, DYRK1B, KCNH3, ENTREP3, EXOSC6, MCAM, LRGUK, NANP, SERPINE1, ELMO1, RGL3, ZNF318, TET1, SLC22A15, STARD6, PTCH1, PLAAT5, MORF4L1, SPTSSB, SPAG16, SEMA6C, MFNG, STPG2, UNC79, TAP1, HSD11B1L, PAGR1, GPC2, CDKN1C, DUSP5, FHOD3, NRG4, VPS35L, KCNQ4, HSP90B1, P4HA3, CRACDL, NRXN2, FBXO42, WDR76, PRRX1, G6PC3, EGR3, TMEM126B, NUDT16, TMTC4, ZNF268, ADAMTS19, ZNF777, ALDH1L2, VSTM5, B4GALNT1, CLIC1, H2AC14, ALOX5, ANO1, ZNF808, CHST1, FBLN7, CEP20, DNAH3, SOX9, COASY, SERGEF, H3C1, TRIM36, P2RX7, RNF34, STARD4, ZNF385A, PRKCA, PRELID3A, ADCY1, AIFM3, ATP6V0E2, GPR4, ATXN7L3B, SPRTN, TCIRG1, TESK2, EFNB3, SLC2A4RG, CFAP298, PLEKHH2, ZNF551, THEMIS2, NELFA, SMPD3, MRPS27, RAB32, SHC3, FRA10AC1, ERBIN, NME7, EMX2, ELOA, FKTN, DSN1, RPAIN, ZNF891, LRATD1, GFOD1, IHH, ZNF234, GNAL, MORN3, FRMPD1, MMRN2, CCDC87, SNX14, DMRT1, UNG, KISS1R, ACSS3, FN1, ANXA2R, HDAC11, FAS, AVPR1B, LBX2, ACP5, TPM1, TMEM145, ANXA4, SPTBN1, PRRT1, SOCS6, RILPL1, PSMB3, ANKMY1, TMEM231, APOM, MNX1, CLU, TRIP6, FOXO1, CD302, ARHGAP44, FAM174A, PLAAT1, DUOX1, ADAMTS7, CAMSAP3, LYSMD2, TRIM4, PGF, CFAP276, H2BC5, PARM1, ZNF786, TSPYL4, H2BC15, GTF3C6, ART5, VTI1B, SMYD3, ZCCHC9, SORL1, RNASE4, PIGH, IFNLR1, SLC4A8, RBPMS2, NT5DC3, MYO5A, TRIP10, HTR2A, KIAA1143, ZNF45, ARMC7, GCHFR, DUSP1, ZNF69, SUMO1, SACK1D, LYL1, PREX1, PLPPR4, HSPA1A, DNAH11, HRH3, ZNF341, RRM1, ZNF816, FER, PLEKHO1, FBXO4, IRS2, TRIM27, HEG1, LIPG, MKLN1, FANCE, RAB3D, CC2D1A, ATRN, IGFBP3, HOXA9, CA4, EPHA7, VOPP1, ITPKB, DGCR6L, STUM, CALHM2, EFCAB12, ZNF467, EPHA3, ADRA1A, WLS, CLSTN3, HDAC4, RNF5, CCSER1, TMEM200B, AK4, IRAK1BP1, BCL11A, MEGF6, KCNK4, DROSHA, MST1R, CXorf38, PPP1R3G, ZNF879, ZNF572, IFT38, PLCL1, ATXN7L2, CREB1, ZNF594, BMPER, VWA7, FXYD5, ZNF611, ZNF763, MAP1A, CACNB4, LRRC8B, PPP1R14C, BTBD17, ZNF513, ZBTB5, MT1F, ADHFE1, ATP2A3, H3C2, MOB1B, POLR3F, ZNF512, NAP1L4, ANXA6, NPM3, H2BC26, SKIC2, CNNM2, MUL1, SRRM3, ADAMTS17, CCDC136, COPS9, METTL17, PLPP3, VIM, QTGAL, SMIM1, BMP3, SH2D5, FST, UBB, GAS2, WDR33, LMAN2L, RSPRY1, YIPF2, TOGARAM1, H3C10, DBNDD2, PIK3AP1, BIK, TEX22, DYNC1I1, AXL, RNF220, THSD7A, TUBB2A, COL4A1, FGF18, MEIS2, AKAP5, FAR1, KCNQ1, SLC39A7, NRROS, DDX60, TFDP2, C8orf33, LACC1, RASL10B, ZNF599, GDE1, TMEM109, KLHDC8B, PUS7L, FREM2, EHD2, BTG2, RORA, GPX1, SH3GLB1, GGH, ZNF235, MGST2, MDP1, WDCP, MTHFD1, OPRK1, RPA2, WSCD2, TRAK2, LRP2, DHX58, CNIH2, FZD10, PGCKA1, PRDM1, CROT, TMEM169, RGCC, SEMA5A, SMPDL3A, ADA, HSPA13, TMEM97, HSPA1L, NRAS, NXPH4, HES7, SAMTOR, ITPR2, ANKRD35, ZBTB21, CCDC38, KHDRBS3, MYBL2, RXFP3, POLL, KIF17, GEM, ANAPC5, ULBP1, NEUROG1, VCAN, HIRA, MLF1, EIF4EBP1, ZNF20, SYAP1, UBASH3B, PSMG2, HAVCR2, ZNF843, SKIDA1, NOL3, CSTF2T, GATA5, TMEM98, WDR6, VPS16, QTRT1, AGMAT, BRINP2, CSMD3, N4BP2L1, TMEM42, FGFR2, SLC12A7, MANF, XKR8, CDIP1, ETV1, FERMT2, KRABD2, RAB6B, ZNF117, PDCD11, LRRC58, TP53BP1, CTBS, ZNF853, DKK1, CLSTN1, IRX5, NEIL3, RASAL1, JMJD8, SHLD1, PLA2G4B, MMS22L, COX17, RBL1, FLOT1, RXYLT1, TEKT3, ZFAND6, FBXO44, PDCD7, ZNF527, STK16, CHD5, SLC1A4, FZD6, EEF1A1, ATP6V1B2, SPA17, ZNF222, HAS2, ICA1L, KLHL3, ZNF669, MLH1, NICOL1, TFAP2A, POLR3D, BLCAP, RGS16, NRSN2, SHPRH, GBP4, ABLIM3, KCNJ2, LEMD1, POLE4, GLI2, CNIH3, RBM11, BMAL1, ZNF764, SCLT1, CDKL3, PTGS1, ASIC4, PEX6, MCM2, UNC5C, PRRT3, OSBPL7, RGL2, RIT1, B3GNT9, VAMP3, MINDY3, GAR1, E2F7, DNAJC22, ERO1B, HLF, MSX1, MEX3A, AP1AR, PPM1M, SH3GL3, AMDHD1, TMEM63A, F2RL1, PLEKHG3, NELFE, CACNB1, HOXB5, FMNL1, NMBR, PGPEP1, PRRT4, RAET1L, SEMA3G, DYNLT4, ESYT3, MGMT, SERINC5, IMPDH1, SCRIB, HTR7, PABPC1L, SPRED3, HS3ST5, PIPOX, C1orf56, CCNI2, PDLIM3, ZNF543, CRIM1, SGCE, FAM219B, GPR180, NSUN6, C4orf33, PLAG1, FUCA2, ATP12A, PRKCQ, TESC, CNTNAP1, ERCC6, NIBAN1, EPB41L4A, BAG6, BCL2, DLX3, ZNF428, C18orf54, FMNL2, SYT2, ATP6V1C2, TUBGCP5, P2RY2, KIF1C, TXLNG, NETO2, RASGRF1, ISM1, ALKAL2, GGN, GNAZ, KCNS3, B3GNT8, GABARAPL1, ARHGAP12, LRRC3B, ZNF223, DERL3, H2BC17, RPP30, FGFR4, TUT1, ENKUR, ISYNA1, CRABP2, PCOLCE2, TROAP, TTPA, HIVEP3, WDR54, SCP2, ZNF570, CAMTA2, H2AC12, LRRC8E, KLC2, PLEKHG2, DDN, GCFC2, SLC43A1, DGUOK, KCND3, CDKL2, ZSCAN21, BRME1, BMPR2, PHLDA3, GMPR, MIA3, DPYD, IVD, CENPV, CALB2, SPIRE1, GFER, BID, EMC10, LUZP2, AS3MT, SEMA3B, CHCHD5, PEAR1, NTPCR, CMBL, KCNIP3, ELAPOR1, DDX3X, TAF7, RNF130, IRF7, ZNF776, CMSS1, KLF15, GNPDA2, DUOX2, MICA, MRPL33, TMEM87A, MYLIP, DSE, GMPR2, CCDC62, ABCA5, OAF, PNMT, TRANK1, ZNF649, POM121L2, NEURL1, H4C8, ZNF620, IRAK2, POFUT4, CYBA, ADSS1, ACOT11, H2BC14, VWA2, PTEN, CEP63, TMEM232, THNSL1, PTPN13, GNL1, MYCL, COL16A1, HIC1, ZNF14, MIF, C22orf39, MYO7A, ZNF284, DEGS2, GLB1L2, WIZ, ALPL, NUP155, FNDC3A, PSME3IP1, DMGDH, SLC16A10, TNFRSF10D, MARK3, TUBA1A, TRPC3, CSNK1G1, MSH5, ARHGEF28, MTCL2, SIX4, ZNF136, SCUBE3, PSD4, KLHDC1, MSMP, PDGFRA, RCCD1, GAREM2, H1-2, DNAH9, CAPS2, GRHL3, DCAF4, EID2B, EMX1, HERPUD2, CYS1, PLA2G7, CGNL1, DARS1, MAP3K8, MLXIPL, EEF1G, ITGA5, MARCKS, ADAM22, FHOD1, LDB1, TP53INP1, TP73, LNPK, LRRC32, CYP2U1, VWA5B2, SELENOH, CRPPA, CTSZ, ZNF519, TBC1D13, TMEM45A, EDC3, ZNF480, BTBD19, GRID2, CH25H, EPM2AIP1, AK5, NEK4, R3HDM1, RING1, PSAT1, SCG2, GPR3, C17orf100, FSIP1, QNG1, RND1, TMEM106A, CCDC13, BACH2, CACNA1G, HELT, RASD1, FAM229B, CBX1, CCDC34, SHISA4, ZNF264, LAMP5, HOXC8, ZNF503, PDLIM4, TGFBR3L, KCNK13, CRYBA2, DENND5B, PPARG, ZNF260, ERLIN2, RBP5, TPRA1, PCDH7, RPRML, SHC2, CEBPA, TTLL9, MTFR2, EIF2B2, CLGN, PTGFRN, CYP27A1, H1-4, PRMT2, TET2, SCD5, FANCF, AHCY, MYCN, ZNF625, TPBG, VSIG10, COL9A3, PIGX, SLC39A3, SCARA3, SPEF2, FGD4, KIF15, LGI2, ZNF569, FBRSL1, STK32A, MMAB, TENT5C, DUSP23, PLCXD3, INTS9, TET3, WFDC1, FOXL2, SPDL1, SFTPC, UST, ARSJ, TNFRSF1B, BIVM, ERCC8, GTF2IRD1, NPL, RCN1, MMP17, NCOA2, PLEKHH1, CCT3, THRB, IFT70A, LRRC17, CAND2, PGBD3, CREB3L1, MFSD1, RUFY4, ZNF655, SYK, CEND1, KIF13A, HOXB13, ELMOD2, MUC12, RNF26, ATP5MK, PRR3, SPATA4, MYL11, MKX, CAMLG, TMEM59L, RFX6, PCLO, EPOR, HDAC3, NEK9, ARID5A, SEMA3E, PRR19, DHX36, TENT5A, H4C5, PDZD7, RHEB, KBTBD8, COL7A1, CDIN1, GPR135, ASTN1, NLN, C11orf91, C9, ADAMTS15, ANKRD28, OLFM3, NHLRC1, EFHC1, DYSF, SOD2, ZSCAN20, BKGD, LENG9, RBMS3, GPS2, ILF2, LBX1, ABL1, ZNF391, EHBP1L1, PLTP, RAB39A, TYMP, NCKIPSD, LIN7A, DNTTIP2, ZMAT3, H2AC13, NTN1, TRAPPC9, SBF2, THAP11, PTP4A2, CYP1A1, HAP1, RCAN2, AMIGO1, CBL, KIF26B, H2AC8, EDRF1, ASIC1, AP5B1, ALG10B, INCA1, LNP1, COL2A1, TMCC3, C2orf81, SGK1, SMC1B, LRRC41, ZNF423, RUNDC3A, TUBA1C, EVA1B, CENPH, AHNAK2, SLC46A3, SLC35F2, ACOT4, CNTNAP2, EPHA6, WSB2, PSTPIP2, TSPEAR, SLC2A6, ADAMTS8, PCDH9, PPP1R1A, FZD7, PACSIN1, FAM221A, ELN, CLIC4, AP3M2, CRELD1, FGF4, CERS2, PEBP1, UQCRH, TGFBR2, ADAM8, LRAT, PAOX, KLHDC9, EIPR1, ZBTB9, TRMT61B, EHD4, SUPT16H, FCHSD1, H1-3, MAN2B1, EFNA2, UBXN10, ARK2N, CCNJ, CCDC78, DXO, ANTXRL, TRIL, RAET1G, STK33, LHFPL5, OSCP1, EVA1C, RNASEH2C, CFAP100, TMEM25, ADRB2, RSL24D1, BTN2A2, SKP2, NEK11, EPHX2, MB21D2, UNC119, ZNF787, UGGT2, ABAT, ZNF785, C3orf80, JMJD7, TCP11L1, MN1, BTBD7, RHBDL3, LMOD1, NKD1, H3C7, ESD, PEPD, ABCG4, COQ10A, C16orf86, MRPS18B, SNX22, FRY, HS3ST1, PDGFB, ZIK1, SEMA4G, FKBP1B, TMEM140, GCOM1, ADAMTS18, ZNF624, RBMS1, BAIAP3, NMD3, JDP2, PRDM2, FAM111B, TWIST1, SPECC1, IDUA, ZNF552, FAM149A, MEST, MTHFSD, ABHD1, ANKRD13C, SHC4, GFRA1, DEF6, VPS13C, GSTM4, TSHR, RTN1, RALGDS, NMU, GNB4, NF2, KLHL10, PLA2R1, SNX1, TMBIM1, CCDC122, NEU1, MAPK10, HES4, ZNF793, ANKRD26, NXPH1, UQCC1, GLS2, KLF14, SOWAHA, CITED4, FAM43B, NSMCE3, ZNF32, MED31, UGGT1, ZNF37A, PEG10, MAPDA, ALG8, STAG3, STMN3, MAT2A, ZMYM5, ECHDC2, HERC5, ZNF700, TXNIP, CHRM2, MIMS2, BAK1, TSPYL1, HSF1, GDPD5, GFPT2, ABCC3, SIDT1, CCNA1, PKP1, COL11A2, UCP2, ADPRH, DNAAF9, SERPINH1, TLE4, PMAIP1, OSBPL1A, RRP7A, CCDC69, NCALD, POGLUT2, KCNJ10, CCDC167, SAMD14, CFAP299, HPDL, ACP7, BTBD10, TBX2, ZC3H18, SIX2, PRTG, PARP11, ANO9, CDCA7L, CCND2, STARD3, TGIF2, RARRES1, AMN1, ADRA1B, TBL1X, SCARA5, PLSCR1, MAPRE2, FANCD2, ALX4, METTL18, B3GNT4, TNFRSF10B, SEMA3D, PELI3, MSRB3, INSM2, H2BC12, TRIM7, TMEM170B, GABRA6, HES5, PNCK, FAM234B, DPF3, LRRC7, CALCR, IRAK4, DSTYK, SUCLG2, UGT8, BLZF1, OLIG1, SMCHD1, NR1H2, UBE2C, FBXO43, H2BC21, TUBA8, CCDC102A, GNG11, NYNRIN, RNF39, H2AJ, CABP1, TMOD2, ZNF708, RAP1GAP, FOXRED2, SPAG8, SNX32, SYCE2, PYY, ITGA7, KCNK15, MAPRE3, LMNA, THEM4, IL21R, GPR176, MAT2B, ENDOD1, TPRKB, GSDMD, WNT10B, INTS12, CACUL1, SYTL2, TRAPPC12, NAT14, SLC35G1, TNFRSF18, TOMM70, S1PR1, ZNF619, NEURL4, OSBPL6, PGGT1B, SLC26A5, DNAH7, CCP110, EIF5A, ORAI3, EREG, MNMIP1, WNT10A, ZNF93, PANX2, RNF32, HPN, RALGPS2, CPED1, MINDY4, FRMD4B, PRKN, C1RL, RAC2, H2AC16, POSTN, SLC16A7, SLC35G2, STX11, WNT5A, CDK2AP2, TBR1, AGPAT1, PLEKHF1, PDCD4, EFR3B, ZFPM2, CA7, RIBC2, NAXD, NEURL2, RAB1B, P4HTM, SP5, ID1, FOXF1, KANK3, S100A6, PDK4, PSMB9, FAM131A, EYA1, LCMT2, LDLR, CD320, ZNF35, C5orf22, OLFM2, NT5E, ZNF175, CLDN3, NUP42, CDH2, ACBD7, SNX11, SHISA6, IFI27L1, RUNDC1, G2E3, RCL1, RHOD, GPC6, AP3B1, NME5, ZNF563, KCNC4, FAM89A, NQO1, TMEM26, PNPLA4, CAV1, ANKAR, HTATIP2, SLC16A11, METRN, ABCB6, FIG4, SERPINB1, ALS2, EXD1, BBS5, DPYSL3, TMEM205, DHH, H2AC20, HACL2, APBB1, IGFBP5, MND1, FGF19, SYDE1, PRDM15, SLC24A4, POU2AF3, LGR5, DLL3, S1PR5, ROPN1L, GFI1, MRPS33, RANBP10, MYOCD, MCOLN3, FRAS1, GOLIM4, EFHD2, ZDHHC4, TTC32, KDM6A, MAP1B, TAMALIN, IKBKE, FKBP10, ARHGAP24, CYP26A1, SPMIP4, NRGN, CHCHD2, CDHR1, MAPK8IP1, LTBP2, POLR2M, TRIM68, PPIE, NPR1, TOB2, VANGL2, LOXL4, TUBG1, SAMD5, MARK1, DNAH12, CCDC85A, DAP, FBXO36, VMO1, RAB3A, ZNF8, TUBG2, CFAP300, APLP1, GJB2, HMCN1, HTR2B, TCEA3, TCF7L1, ACHE, C6orf141, KLF6, TAGLN2, NDC80, MYLK, CYFIP2, LIN9, ANKDD1B, RBP7, PROSER2, MKS1, ZNF780B, EIF4EBP3, TTC14, BCO2, PLK2, BMP8B, RHBG, NAAA, PRELID1, DRC5, CHCHD7, DTX3, GABRG3, FADS6, SNAI1, ACD, SLC7A8, EGF, UBE3C, RANGRF, ZNF347, PM20D2, ZNF48, MAF, SZRD1, TMEM52, SLC37A2, HPCAL4, COXFA4L3, PWWP2B, KCTD17, SGCB, ETV3, EDEM2, MACROD2, TAGLN3, PARD6A, PHF21B, ZNF566, LLPH, GJA3, PAN2, RNF182, SLC25A20, KCNJ5, KCNC3, FOXA3, POU3F2, MDK, CST6, EBF1, IER3, PRDM13, PRKACB, ST3GAL5, RNF207, SUPT3H, B4GALNT4, YWHAG, ZNF784, ZNF26, NFYC, MAP2K6, DCAF5, IREB2, HYI, ADRA2A, ACADS, PBK, MTA3, ENAH, CACNA2D3, ZNF695, VWDE, ULBP2, RSPH4A, GAMT, KBTBD7, ZNF844, PHOX2B, DCUN1D4, TMEM132A, ANKDD1A, GARIN5A, ZMYND8, ZNF773, POLR2J2, ZFP69, HEMK1, FAM133B, TFPI2, LGI3, SCNN1G, ELL2, HRK, ZNF140, AASS, DPYSL2, PTCD2, APOLD1, KLHL35, ZC2HC1A, IL10RB, RASSF5, MRPL11, SIPA1, OLFML2B, ABR, KCNG3, ANKRD63, ZNF682, DGCR6, TTC12, CALM2, ASB8, HEXA, C3orf70, DGKQ, BLOC1S1, ABCF1, ARHGEF17, MTSS1, VAX2, IQGAP2, TFAP2C, IL10RA, CFAP410, DAAM2, UBE2G1, ZNF521, GGT7, C8orf76, PMM1, GLB1L, ADAMTS1, WDR83, GRK3, TOX, DHDH, TPCN2, TMEM163, GPRIN3, RUBCN, SYMPK, CHN1, ZNF160, H2BC13, LENG1, PNPO, AGBL2, DYRK3, TNFSF12, CADPS2, NALF1, EEF1AKMT1, ZNF707, CDC42SE1, ZNF836, ZNF304, CLDN11, GET4, ZNF365, TFCP2, NT5C3B, RASSF2, PGAP2, NEK10, NEDD8, UNC5B, RGMA, SH3PXD2A, RPL26L1, GNA14, LOX, POLA2, HSD17B8, NSMCE1, ENTREP2, TRIM38, MR1, TMEM168, ZNF461, SLC6A4, CCL2, ACCS, IFT56, CMTM7, FGF22, H2AC15, H2BC9, H3C4, WDR35, PLA2G15, DDX50, SYNPO2, POLG2, PAG1, LRRTM3, MYZAP, TM7SF2, MON1B, ATP6V1E2, SYT13, IMPACT, BARX2, CSTPP1, SLC2A12, B3GALNT1, RIMOC1, CHRNB2, RNF40, FBXL7, DLG2, RHBDL1, BTBD9, OCA2, ZBED8L, CUX2, CYB5A, PNMA2, NMUR1, PLCD1, ZDHHC21, ACE, RTN4RL1, DEPDC1, UBE2Q2, SLC16A5, TUBE1, NXPH3, MACROH2A2, SLC10A7, RRAD, SLC6A20, ST3GAL4, LRRCC1, IFT27, ATM, PARD3, DUOXA1, ITK, FLNC, PAIP2B, DUOXA2, EMC9, SPATA6L, ZNF544, ZFP36L2, LRRC34, WDR90, SMKR1, RAD51AP2, TAMM41, WNT1, GABPB2, GBGT1, PLEKHA2, CSNK2B, RRAGD, NXPE3, OSER1, ATL3, MOCS2, MRC2, CMYA5, TRIM17, DCP2, NDUFAF2, B4GALNT2, KIF7, C8orf82, COL23A1, TMEM196, ANG, BTBD6, NAPB, BTN2A1, DDX24, IKZF3, PLEKHD1, FAM13C, MAN1C1, MICOS13, ZNF141, GRIN2D, ZNF91, ASXL3, DIPK1C, NPHP4, METTL4, CCDC28B, TMEM266, PGBD1, DENND2C, SAMD4A, RASD2, YTHDF2, CYB5D1, CCBE1, SLCO3A1, AFAP1L2, TNFRSF11B, NNT, CHP1, LIX1L, RASSF10, H2AC7, PRKAA2, CIMIP2C, DENND2D, NT5C
Column: NIHMS69189-supplement-supp_tables.xlsx-Supplementary_table_9-gene
Caption: versus only 18 exhibiting an increase, thereby confirming the global 5hmC loss (Figure 2a; **Supplementary table 1**)

Paper: PMC5133388
